Paper: PMC9101599
Source: Rummagene, which extracts columns of genes from supplementary tables. Genes are given as human symbols even where the study used another organism, and not in the table's order.

Column: sensors-22-03368.nxml--Number
Caption: subject scored by the clinical doctor and the patient’s demographic information is shown in **Table 1**  Demographic information of patients with wrist motor function dysfunctionS1S2S3S4S5S6S7S8S9S10S11S12S13S14S15S16S17S18S19S20S21S22S23S24S25
Genes (13): RPS25 RPS23 RPS13 RPS19 RPS18 PSMD1 RPS5 RPS24 RPS21 RPS20 RPS16 RPS17 RPS15
